Paper: PMC12794989
Source: Rummagene, which extracts columns of genes from supplementary tables. Genes are given as human symbols even where the study used another organism, and not in the table's order.

Column: medi-105-e47035.nxml-Table_3-Gene_symbol
Genes (9): ACTG2, CCL3, CNN1, CSF3, IL1RN, MYH11, OSM, RGCC, TAGLN
